Paper: PMC3152897 (part 1 of 2)
Gene lists read by software from the paper's tables and supplementary files (Rummagene). Names were converted to human gene symbols, whatever the organism studied; row order is not kept.

Column: 1755-8794-4-59-S1.XLS-Seeds-Known_biomarkers
Caption: My-Inflamome seed set consisted of 4**1**  Additional file 1My-Inflamome network data  Click here for file
Genes (28): CD27 CD40 CRP FAS IL6 LTBR NGFR TNF TNFRSF10A TNFRSF10B TNFRSF10C TNFRSF10D TNFRSF11A TNFRSF11B TNFRSF12A TNFRSF13B TNFRSF14 TNFRSF17 TNFRSF18 TNFRSF19 TNFRSF1A TNFRSF1B TNFRSF21 TNFRSF25 TNFRSF4 TNFRSF6B TNFRSF8 TNFRSF9

Column: 1755-8794-4-59-S1.XLS-Seeds-Seeds
Caption: My-Inflamome seed set consisted of 4**1**  Additional file 1My-Inflamome network data  Click here for file
Genes (396): ACAN ACTN1 ADAM15 ADAM17 ADAM8 ADAM9 ADAMTS1 ADCYAP1R1 ADGRE1 ADGRE2 AKAP13 AKT1 ALK ANK2 ANK3 APAF1 APCS APIP APOA1 APOB ARHGEF1 AXL BAD BAG4 BAX BCL10 BCL2A1 BCL3 BID BIRC2 BIRC3 BIRC5 BIRC7 BMP2 BNIP1 BTK BTLA C8A CACNA1A CARD10 CARD11 CARD14 CARD8 CASP1 CASP10 CASP3 CASP4 CASP6 CASP7 CASP8 CASP8AP2 CASP9 CAV1 CCL2 CCL5 CCR1 CCR2 CCR5 CCR7 CD2 CD226 CD27 CD28 CD33 CD38 CD3E CD4 CD40 CD40LG CD44 CD5 CD53 CD5L CD70 CD86 CD93 CEACAM1 CELSR2 CFH CFLAR CFP CHD4 CLEC4A CNTFR COL4A3 COL7A1 COMP CR2 CRADD CREBBP CRHR1 CRP CSF1 CSF1R CSF2 CSF2RB CSF3R CSK CXCL12 CXCR4 CYLD DAP DAP3 DAPK1 DAXX DEDD DIABLO DLL1 DNAJA3 DNAJB12 DOK1 EDA2R EDAR EGF EGFR EP300 EPHA1 EPHA2 EPHA3 EPHA8 EPHB3 EPHB6 ERAP1 ERBB2 ERBB3 ETS1 FADD FAF1 FAIM2 FAS FASLG FBN1 FCER1G FCER2 FCGR1A FCGR2A FCGR2B FCGR3A FCGR3B FGFR1 FGFR3 FGFR4 FLNA FLT1 FLT3 FLT4 FN1 FOXO1 FURIN GHR GRK2 HCLS1 HDAC7 HIVEP3 HLA-DPA1 HLA-DQA1 HNF4A HSP90B1 ICAM1 ICOS IER3 IFNAR1 IFNAR2 IFNGR1 IFNGR2 IGF1R IKBKB IKBKE IKBKG IL10RA IL12RB1 IL17RA IL17RB IL18R1 IL1A IL1B IL1R1 IL1R2 IL1RAP IL2 IL21R IL27RA IL2RA IL2RB IL2RG IL4R IL6 IL6R IL6ST IL7R INSR IRAK1 IRAK2 IRAK3 ITGA3 ITGA4 ITGA5 ITGA6 ITGAL ITGAV ITGAX ITGB1 ITGB2 ITGB3 ITGB4 ITGB5 ITGB6 ITGB7 JAG1 JAG2 JAK1 KDR KRAS LAMA4 LAMA5 LAMB1 LAMC1 LAMC2 LAMTOR5 LCK LDLR LIF LIFR LILRB4 LRP1 LRP2 LRP8 LTA LTB LTBR LY75 LY86 LYN MADD MALT1 MAP3K1 MAP3K14 MAP3K3 MAP3K5 MAP3K7 MAP3K8 MAP4K1 MET MOAP1 MPL MPZL1 MS4A1 MST1R MTCH2 MX1 MYC MYD88 MYH10 MYH9 NCOA3 NCOR1 NFATC1 NFKB1 NFKB2 NFKBIA NFKBIE NGFR NOD1 NOD2 NOTCH1 NOTCH2 NOTCH3 NR3C1 NSMAF NTF3 NTN1 NTRK1 NTRK2 OGFR OSM OSMR PDGFRA PDGFRB PIDD1 PIK3CD PILRA PLAUR PLXNB1 PPP2R1B PPP5C PRKCA PRKCD PRKDC PRLR PTPN13 PTPRC PTPRE PTPRF PTPRJ PTPRS RASSF1 REL RELA RIPK1 RIPK2 RIPK3 RTN4R SCARF1 SEL1L SELL SEMA4D SERPINE1 SIGLEC7 SIVA1 SKAP2 SLAMF1 SLC1A3 SOCS3 SORL1 SORT1 SOX9 SPN STAT1 SYK TAB1 TAB2 TANK TBK1 TEK TGFB1 TGFBR2 THBD THBS1 TIE1 TKT TLR1 TLR2 TLR3 TLR4 TNC TNF TNFAIP3 TNFAIP8 TNFRSF10A TNFRSF10B TNFRSF10C TNFRSF10D TNFRSF11A TNFRSF11B TNFRSF12A TNFRSF13B TNFRSF13C TNFRSF14 TNFRSF17 TNFRSF18 TNFRSF19 TNFRSF1A TNFRSF1B TNFRSF21 TNFRSF4 TNFRSF8 TNFRSF9 TNFSF10 TNFSF11 TNFSF13B TNFSF14 TNFSF15 TNFSF18 TNFSF4 TNFSF8 TNFSF9 TP53 TP73 TRADD TRAF1 TRAF2 TRAF3 TRAF3IP2 TRAF4 TRAF5 TRAF6 TRPC4AP TSHR TYK2 TYRO3 UMOD UNC5A UNC5B UNC5C UNC5D USH2A VAV1 VAV3 VCAN VCP VIPR1 VLDLR VWF WAS XIAP ZAN

Column: 1755-8794-4-59-S1.XLS-My-Inflamome-ATXN7L2
Caption: My-Inflamome seed set consisted of 4**1**  Additional file 1My-Inflamome network data  Click here for file
Genes (1196): AATF ABL1 ABL2 ABLIM1 ACTB ACTN1 ACTR6 ACVRL1 ADAM15 ADAM17 ADAM9 ADAMTS13 AFDN AGO3 AGO4 AHSG AKAP13 AKT1 ALB ALK ALYREF AMFR ANK2 ANKRD28 ANKS1A ANKS1B ANTKMT ANXA1 ANXA3 AP2S1 APAF1 APBA3 APBB1 APBB2 APBB3 APCS APIP APOA1 APOH APP APPL1 APRT APTX AR AREG ARHGAP24 ARHGAP9 ARHGEF1 ARHGEF12 ARID3A ARIH2 ARL3 ARRB1 ARRB2 ASCC2 ASPSCR1 ASXL1 ATAD2 ATF3 ATF4 ATF7IP ATG16L1 ATG5 ATIC ATM ATN1 ATP5F1C ATP5PB ATR ATRX ATXN1 ATXN10 ATXN2 ATXN3 AURKA AURKB AXIN1 AZI2 BAD BAG6 BAK1 BARD1 BAX BCAP31 BCAR3 BCL10 BCL2 BCL2A1 BCL2L1 BCL2L11 BCL2L2 BCL3 BCL6 BCR BECN1 BHLHE40 BID BIRC2 BIRC3 BIRC5 BIRC7 BLK BLNK BMP2 BMPR1A BMPR1B BMX BNIP3L BRAF BRCA1 BRCA2 BRD7 BTBD10 BTBD2 BTF3 BTK BTRC C1QBP CACNB4 CAD CALM3 CAMLG CARD11 CARD19 CARD8 CASP1 CASP10 CASP2 CASP3 CASP4 CASP6 CASP7 CASP8 CASP8AP2 CASP9 CASR CAV1 CAVIN2 CAVIN3 CBL CCAR2 CCDC106 CCDC50 CCDC85B CCL1 CCL11 CCL16 CCL18 CCL2 CCL3 CCL4L2 CCL5 CCL8 CCN2 CCNB2 CCNT1 CCR1 CCR10 CCR2 CCR3 CCR5 CCT5 CD2 CD22 CD27 CD2BP2 CD3D CD3E CD4 CD40 CD44 CD5 CD59 CD63 CD69 CD74 CD79A CD93 CDC20 CDC25A CDC25B CDC37 CDC42 CDCA8 CDCP1 CDH1 CDH2 CDK2 CDK4 CDK5RAP3 CDKN1A CDKN1B CDKN2A CDKN2C CEBPB CEBPZ CELSR2 CENPC CFH CFLAR CFTR CHEK1 CHEK2 CHM CHMP2B CHN1 CHN2 CHUK CISH CITED2 CKB CLEC4C CLEC4G CLNK CMTM8 CNBP CNKSR1 CNTFR COIL COL7A1 COMMD1 COMMD10 COMMD2 COMMD3 COMMD4 COMMD5 COMMD6 COMMD7 COMMD8 COMMD9 COP1 COPS3 COPS5 COX17 CRADD CREB1 CREBBP CRK CRKL CRP CRTC2 CRY1 CSE1L CSF2 CSF2RB CSF3R CSK CSNK1A1 CSNK2A1 CSNK2B CTNNB1 CTPS1 CTTNBP2 CTTNBP2NL CUL1 CUL3 CUL7 CXCL12 CXCL8 CXCR3 CXCR4 CYCS CYLD DAB1 DAB2IP DAD1 DAP DAP3 DAPK1 DAPK3 DAPP1 DAXX DCAF7 DCTN4 DDX24 DDX3X DEDD DEK DERL1 DHX30 DHX9 DIABLO DLG1 DMD DMWD DNAAF10 DNAJA1 DNAJA3 DNMBP DOCK4 DOCK5 DOK1 DOK4 DOK5 DOK6 DPP4 DPP8 DRD2 DRD3 DSP DTNB DUSP7 DVL2 DYNC1I1 E4F1 EDA EDA2R EDAR EEF1D EFEMP2 EFNA1 EFTUD2 EGF EGFR EIF1B EIF2S2 EIF4A2 ELP1 ELP3 EMILIN1 EP300 EP400 EPB41 EPHA1 EPHA2 EPHB3 EPHB6 EPOR EPPK1 EPRS1 EPS8L1 EPS8L3 ERAP1 ERBB2 ERBB3 ERBB4 ERH ESR1 ESR2 ETS1 ETV4 EWSR1 EXOSC4 EXOSC8 F8 FADD FAF1 FAF2 FANCC FANCD2 FAS FASLG FASN FBL FBN1 FBXO11 FBXW11 FBXW7 FBXW8 FCER1G FCGR1A FCGR2A FCGR2B FCGR2C FER FES FGF1 FGF19 FGF2 FGF4 FGF5 FGF7 FGFR1 FGFR3 FGFR4 FGR FHL2 FKBP5 FLNA FLNB FLOT1 FLT1 FLT4 FLYWCH1 FN1 FTSJ1 FXN FXYD6 FYB1 FYN G3BP1 GAB1 GAB2 GABARAPL2 GAP43 GAS7 GBF1 GFI1B GGA2 GH1 GHR GIPC1 GIT1 GLG1 GMFB GNA13 GNG12 GP1BA GP6 GPS1 GPSM3 GRAP2 GRB10 GRB14 GRB2 GRB7 GRIP1 GRK2 GRWD1 GSK3B GSTK1 GSTM4 GTF2B GTF2I H1-2 HADHA HCK HCLS1 HDAC1 HDAC2 HDAC3 HDAC7 HELLS HGF HGFAC HIF1A HIGD1A HIPK2 HLA-B HLA-DPA1 HLA-DQA1 HLA-DQB1 HMGB1 HNF4A HNRNPC HNRNPL HNRNPM HNRNPUL1 HOXB7 HPRT1 HRAS HSP90AA1 HSP90AB1 HSP90B1 HSPA5 HSPA8 HSPA9 HSPB1 HTT HUWE1 IBTK ICAM1 ICAM2 ID1 ID3 IER3 IFNA8 IFNAR1 IFNAR2 IFNB1 IFNG IFT54 IGF1R IKBKB IKBKE IKBKG IKZF4 IL13RA1 IL15 IL1A IL1B IL1R1 IL1RAP IL1RN IL2 IL2RB IL2RG IL33R IL4 IL4R IL5 IL6 IL6R IL6ST IL7 IL7R ILK INCENP ING4 INSR IRAK1 IRAK2 IRAK3 IRAK4 IRF3 IRF4 IRF5 IRF9 IRS1 IRS2 IRS4 ITCH ITGA2 ITGA2B ITGA4 ITGAL ITGAV ITGB1 ITGB2 ITGB3 ITGB4 ITGB5 ITGB7 ITK ITPK1 ITPR1 JAG1 JAK1 JAK2 JAK3 JUP KALRN KAT2A KAT2B KAT5 KCNA3 KCNJ2 KCNQ1 KDR KHDRBS1 KIT KPNA3 KRAS KRR1 KRT18 LAMA1 LAMA2 LAMA3 LAMA4 LAMA5 LAMTOR5 LAPTM5 LAT LCK LEPR LGALS2 LIF LIFR LIN54 LMO2 LNX1 LRP2 LRRC59 LRRCC1 LRSAM1 LTA LTBR LY96 LYN MACC1 MAD2L1 MAD2L1BP MAD2L2 MADD MAGEB18 MAGED1 MAGEH1 MALT1 MAML1 MAP1B MAP1S MAP2K4 MAP2K5 MAP3K1 MAP3K14 MAP3K2 MAP3K3 MAP3K5 MAP3K7 MAP3K8 MAP4K1 MAP4K2 MAPK1 MAPK11 MAPK13 MAPK14 MAPK3 MAPK8 MAPK8IP1 MAPK8IP2 MAPKAPK5 MARK3 MATK MAVS MAX MBD4 MCC MCL1 MCM5 MCM7 MCRIP2 MCRS1 MDFI MDM2 MDM4 MED1 MED19 MED28 MEIS1 MEN1 MET MIA3 MME MMP2 MOAP1 MOB4 MPHOSPH6 MPP4 MST1 MT1A MTNR1A MTNR1B MTOR MUC7 MXD1 MXI1 MYC MYCBP MYCBP2 MYD88 MYH10 MYH9 MYO15A NAP1L1 NCF1 NCK1 NCK2 NCKIPSD NCOA1 NCOA3 NCOA6 NCOR1 NCOR2 NDRG1 NEK3 NELFE NFATC1 NFKB1 NFKB2 NFKBIA NFKBIB NFKBIE NFYA NFYB NGF NGFR NHERF1 NHERF2 NIF3L1 NLK NLRC4 NLRP1 NMI NMT1 NMT2 NOD1 NOD2 NOL3 NOTCH1 NOTCH3 NPLOC4 NPM1 NR2E3 NR3C1 NR4A1 NRG1 NRIP1 NSF NSMAF NTRK1 NUCLEOLIN NUDT18 NUMB NUMBL NUP93 ODF2L OPTN ORM1 OS9 OSM OTUD1 OTUD5 OTUD7B PACSIN3 PAFAH1B3 PAGR1 PAK2 PAPOLA PARD3 PARK7 PARP1 PATJ PBK PCDHA4 PCMT1 PCSK9 PDCD10 PDCD11 PDCD6 PDGFB PDGFRA PDGFRB PDIA3 PDPK1 PDRG1 PEBP4 PELI1 PELI2 PELI3 PFDN1 PFDN2 PFDN5 PFKL PGF PHB1 PHLDA3 PHLPP1 PIAS1 PIAS2 PIDD1 PIK3C2B PIK3CD PIK3R1 PIK3R2 PIK3R3 PILRA PIN1 PKN2 PKP4 PLAU PLAUR PLCG1 PLCG2 PLEC PLEKHA1 PLEKHA2 PLK1 PLP2 PLXNB1 PML PMS2 PON2 POU1F1 POU3F2 PPA1 PPARG PPL PPM1B PPP1CA PPP1CC PPP1R13B PPP1R13L PPP2CA PPP2CB PPP2R1A PPP2R1B PPP2R2B PPP2R2C PPP2R2D PPP2R5A PPP2R5B PPP2R5C PPP5C PPP6C PPP6R1 PRKAB1 PRKACA PRKACB PRKCA PRKCD PRKCE PRKCQ PRKCZ PRKD2 PRKDC PRLR PRMT1 PRPF40A PRR5 PSAP PSEN1 PSEN2 PSMB9 PSMC1 PSMC2 PSMC6 PSMD1 PSMD11 PSMD3 PSMD6 PSMD7 PSME3 PSTPIP1 PTEN PTK2 PTK6 PTP4A3 PTPN1 PTPN11 PTPN12 PTPN13 PTPN2 PTPN22 PTPN3 PTPN6 PTPN9 PTPRB PTPRC PTPRE PTPRF PTPRG PTPRH PTPRJ PTPRK PTPRN PTPRO PTPRR PTPRS PTPRZ1 PXMP2 PXN QKI RAB35 RAB4A RAB5C RABGEF1 RABIF RAC1 RACK1 RAD23A RAF1 RALA RALY RANBP9 RARA RARS1 RASA1 RASA4 RASGRF1 RASSF1 RBBP7 RBPJ RCHY1 RDX REL RELA RELB RFC4 RFX3 RHEB RHOA RHOB RICTOR RIGI RIMBP3C RIN1 RIN2 RIPK1 RIPK2 RIPK3 RND1 RNF11 RPA1 RPA2 RPL10A RPL11 RPL30 RPL36 RPL4 RPL6 RPL8 RPS11 RPS13 RPS3 RPS6KA2 RPS6KA5 RPS7 RPS9 RRM2 RUNX1 RUVBL2 RWDD3 RYBP S100A8 SAE1 SALL2 SAMSN1 SAT1 SCAMP1 SCGB1A1 SCP2 SCYL3 SEC16A SEL1L SERPINB9 SERPINE1 SETD7 SETDB1 SF3B3 SFN SGK1 SGO2 SGSM2 SH2B1 SH2B2 SH2B3 SH2D1A SH2D1B SH2D2A SH2D5 SH3BP2 SH3BP5 SH3GL2 SH3GL3 SH3RF2 SHC1 SHC2 SHC3 SIK2 SIKE1 SIRT3 SIRT6 SIVA1 SKAP2 SKIL SKP1 SKP2 SLA SLA2 SLAMF1 SLC1A5 SLC25A6 SLC27A6 SLC2A4 SLC5A1 SLX4 SMAD2 SMAD3 SMAD9 SMURF2 SNAPIN SNIP1 SNRPN SNURF SNW1 SNX18 SNX33 SNX9 SOCS1 SOCS3 SORBS2 SORL1 SORT1 SP1 SP100 SPAG5 SPATA2 SPHK2 SPTBN1 SQSTM1 SRC SREBF1 SREBF2 SRGAP2 SRGAP3 SRP14 STAP2 STAT1 STAT2 STAT3 STK24 STK25 STK3 STK4 STRIP1 STRN3 STRN4 STUB1 STX5 SULT1E1 SUMO1 SUMO2 SUPT3H SUPT6H SYK SYVN1 TAB1 TAB2 TADA2A TAF6 TANK TAX1BP1 TBK1 TBKBP1 TBP TCEA2 TCF4 TCF7L2 TEC TEK TELO2 TERT TF TFAP2A TFCP2 TFE3 TGFB1 TGFB3 TGFBR1 TGFBR2 TGM2 THAP8 TICAM1 TICAM2 TIE1 TIFA TIRAP TJP1 TK1 TLN1 TLN2 TLR2 TLR3 TLR4 TLR5 TMBIM6 TMSB4X TNF TNFAIP3 TNFRSF10A TNFRSF10B TNFRSF10C TNFRSF10D TNFRSF11A TNFRSF13B TNFRSF14 TNFRSF19 TNFRSF1A TNFRSF1B TNFRSF21 TNFRSF6B TNFRSF8 TNFSF10 TNFSF13 TNFSF13B TNFSF14 TNIP1 TNIP2 TNIP3 TNK2 TNPO2 TNS2 TNS3 TNS4 TOE1 TOMM20 TOP1 TOPBP1 TOPORS TP53 TP53BP1 TP53BP2 TP73 TPM3 TPX2 TRADD TRAF1 TRAF2 TRAF3 TRAF3IP3 TRAF6 TRIM28 TRIP13 TRPM6 TRPM7 TRRAP TSC1 TSG101 TTN TUBB TUBB1 TUBB2B TUFM TXK TXLNA TYK2 UBA52 UBC UBE2D1 UBE2D2 UBE2E1 UBE2F UBE2G2 UBE2I UBE2K UBE2L6 UBE2N UBE2W UBE3A UBE4B UBQLN4 UBXN1 UBXN10 UBXN4 UBXN6 UBXN7 UBXN8 UFD1 UFL1 UQCC2 USF1 USF2 USP1 USP11 USP13 USP18 USP22 USP3 USP36 USP39 USP45 USP49 USP53 USP7 UXT VAMP3 VASP VAV1 VAV2 VAV3 VCP VCPIP1 VEGFA VHL VIM VRK2 VWF WAS WASHC3 WASL WBP4 WDR33 WDR48 WIPF1 WNK3 WRAP73 WRN WWOX XIAP XPA XPOT XRCC1 XRCC5 XRCC6 XRN1 YAP1 YARS1 YES1 YWHAB YWHAE YWHAG YWHAH YWHAQ YWHAZ ZAP70 ZBP1 ZBTB16 ZCCHC10 ZHX1 ZNF121 ZNF212 ZNF24 ZNF512B ZNF655 ZNF675 ZRANB1

Column: 1755-8794-4-59-S1.XLS-My-Inflamome-LAMB1
Caption: My-Inflamome seed set consisted of 4**1**  Additional file 1My-Inflamome network data  Click here for file
Genes (2004): AARS1 AASDHPPT AASS AATF ABCA6 ABCB1 ABCB7 ABL1 ACACA ACAT2 ACLY ACOT13 ACOT8 ACP1 ACP5 ACTG1 ACTL6A ACTN1 ACTN4 ACTR2 ACTR3 ACVR2A ADAM15 ADAM17 ADAM9 ADAMTS13 ADCYAP1R1 ADSS2 AFDN AFF4 AFG3L2 AHCY AHCYL2 AIF1L AIFM1 AIMP1 AIMP2 AK2 AKAP13 AKAP5 AKAP8 AKAP8L AKR1B1 AKT1 AKT2 AKT3 ALB ALCAM ALDH18A1 ALDH1B1 ALK ALOX12 AMFR ANGPT1 ANGPT2 ANGPTL3 ANK2 ANK3 ANKHD1 ANKRD17 ANKRD28 ANKS1B ANP32A ANXA1 ANXA2 ANXA5 AP1S1 AP2A1 AP3D1 APAF1 APEX1 APEX2 APIP APLP1 APOA1 APOC1 APOC3 APOH APP APPBP2 APPL1 APRT AR ARAP1 ARCN1 ARF1 ARF4 ARHGAP24 ARHGEF1 ARHGEF12 ARHGEF2 ARHGEF6 ARHGEF7 ARL1 ARL6IP5 ARMC6 ARPC1B ARPC2 ARPC3 ARPC4 ARRB1 ASNS ASS1 ASXL2 ATAD3A ATF3 ATG16L1 ATIC ATM ATP1A1 ATP1B1 ATP2A1 ATP2A2 ATP5F1A ATP5F1B ATP5F1C ATP5F1D ATP5MF ATP5PB ATP5PO ATP6V0C ATP6V1H ATR ATRIP ATRX ATXN10 ATXN3 AUP1 AURKA AURKB AVEN AXIN1 AZI2 BAD BAG1 BAG2 BAG5 BAHD1 BAIAP2L1 BAK1 BANP BASP1 BAX BBC3 BCAP31 BCAR1 BCAR3 BCL10 BCL2 BCL2A1 BCL2L1 BCL2L11 BCL2L2 BCL3 BCR BECN1 BEX3 BHLHE40 BID BIRC2 BIRC3 BIRC5 BIRC7 BLNK BMP1 BMP2 BMPR1A BMPR2 BMX BNIP3L BORA BPGM BPIFB3 BPNT1 BRAF BRCA1 BRD7 BRI3BP BTAF1 BTBD2 BTC BTF3 BTK BTRC BUB3 BYSL C1QA C1QBP C1QC CABLES1 CACNA1A CACNB3 CACYBP CAD CALCOCO2 CALM3 CALR CAMK2A CAMK2D CANX CAPZA1 CAPZB CARD11 CARD14 CARD19 CARD8 CARHSP1 CASP1 CASP10 CASP2 CASP3 CASP4 CASP7 CASP8 CASP8AP2 CASP9 CAV1 CAV2 CAVIN3 CBL CBLB CBR1 CCAR1 CCAR2 CCDC17 CCDC33 CCDC50 CCDC59 CCL13 CCL14 CCL15 CCL16 CCL2 CCL20 CCL4L2 CCL5 CCL7 CCN1 CCN2 CCNB2 CCNT1 CCR1 CCR2 CCR4 CCR5 CCSER2 CCT2 CCT3 CCT4 CCT5 CCT6A CCT7 CCT8 CD14 CD2 CD247 CD27 CD2AP CD2BP2 CD3E CD4 CD40 CD40LG CD44 CD5 CD72 CD74 CD81 CD9 CD93 CDC37 CDC42 CDC6 CDCA3 CDCA8 CDCP1 CDH1 CDH2 CDH5 CDIPT CDK2 CDK4 CDK5RAP3 CDKN1A CDKN1B CDKN2A CEBPB CEBPZ CELSR2 CEP126 CEP192 CEP43 CEPT1 CFH CFL2 CFLAR CHD3 CHD4 CHD5 CHEK2 CHGB CHMP2B CHTF18 CHUK CIP2A CISD2 CITED2 CKAP4 CKB CLIC1 CLTA CLTC CLTCL1 CLU CMTM8 CNIH4 CNMD CNOT9 CNP CNPY2 CNTF CNTFR CNTN2 COIL COL7A1 COMMD1 COP1 COPA COPB1 COPB2 COPE COPG1 COPG2 COPS2 COPS3 COPS5 COPS6 CORO1C COTL1 COX4I1 CP CPSF1 CPSF6 CPVL CRADD CREB1 CREB3 CREBBP CRHR1 CRK CRKL CRMP1 CRP CRYZ CS CSDE1 CSE1L CSF2 CSF2RA CSF2RB CSF3R CSK CSNK1A1 CSNK2A1 CSNK2B CSTF3 CTNNA1 CTNNB1 CTNNBIP1 CTNND1 CTPS1 CTSK CTSL CUL1 CUL2 CUL3 CUL7 CUL9 CXCL12 CXCL8 CXCR4 CXCR5 CYB5A CYB5B CYCS CYLD CYRIB CYTH1 DAAM1 DACH1 DAP3 DAPK1 DARS1 DAXX DBN1 DBT DCAF7 DCD DCPH1 DCTN1 DCTN2 DCXR DDB1 DDOST DDT DDX1 DDX20 DDX21 DDX24 DDX3X DDX5 DDX52 DEDD DEK DHX15 DHX37 DHX9 DIABLO DIAPH3 DIMT1 DISC1 DLD DLG1 DLG2 DLGAP5 DLST DMBT1 DMD DNAAF10 DNAAF5 DNAJA1 DNAJA2 DNAJA3 DNAJB1 DNAJB12 DNAJB4 DNAJB6 DNAJC7 DNM2 DNTT DOK2 DPM1 DPP4 DPPA2 DSP DSTN DSTYK DUSP29 DUSP7 DVL2 DYNC1H1 DYNLL2 E2F1 E4F1 ECHS1 ECPAS ECT2 EDA2R EDAR EEF1A1 EEF1A2 EEF1B2 EEF1D EEF1G EEF2 EFNA1 EFNB1 EFTUD2 EGF EGFR EGR1 EIF1AD EIF1AX EIF2AK3 EIF2B3 EIF2S1 EIF2S3 EIF3A EIF3D EIF3E EIF3F EIF3I EIF3J EIF3K EIF3M EIF4A1 EIF4A2 EIF4E EIF4E2 EIF4ENIF1 EIF4G1 EIF4H EIF5 ELF3 ELOA2 ELOC ELP1 EMC2 EMC3 ENKD1 ENO1 EP300 EP400 EPAS1 EPB41 EPHA1 EPHA2 EPHA3 EPHB3 EPHB4 EPHB6 EPPK1 EPRS1 EPS15 EPS8 EPS8L1 EPS8L2 EPS8L3 ERAP1 ERBB2 ERBB3 ERBB4 ERCC3 ERG28 ERH ERLEC1 ERLIN1 ERP29 ERP44 ESD ESR1 ESR2 ESYT1 ETF1 ETFA ETFB ETS1 EWSR1 EXOC1 EXOC3 EXOC4 EXOSC10 EXT2 EZR F7 FAAP24 FABP5 FADD FAF1 FAF2 FAM107A FAM120B FAM131C FAM169A FANCD2 FANCI FAS FASLG FASN FASTKD2 FASTKD4 FATE1 FAU FBF1 FBL FBN1 FBXL2 FBXO11 FBXO28 FBXW11 FBXW7 FBXW8 FCER1G FCGR2B FCGR2C FCN2 FEZ1 FGA FGF1 FGF2 FGF5 FGFR1 FGFR3 FGFR4 FGR FH FHL1 FHL2 FHOD1 FKBP5 FLNA FLNB FLOT2 FLT1 FLT4 FN1 FOXO1 FSCN1 FXR2 FYN G3BP1 GAB1 GANAB GAP43 GAPDH GART GATA2 GBF1 GCDH GCLM GCN1 GDI2 GEMIN4 GET4 GGA1 GGA2 GH1 GHR GIGYF2 GIT1 GLG1 GLO1 GLOD4 GLRX3 GLUD1 GMFB GMPS GNAI2 GNAI3 GNB1 GNB2 GNB4 GNG12 GNL3 GOLGA3 GORASP2 GP1BA GP6 GPRASP1 GRB2 GRIN2B GRK2 GRWD1 GSK3B GSN GSPT1 GSTM3 GSTO1 GSTP1 GTF2B GTF2H1 GTF2I GTF3C1 GTF3C2 GTF3C3 GTF3C4 GULP1 GXYLT1 H1-2 H1-4 H2AC8 H2BC13 H2BC3 H3-4 HACD3 HACL2 HADH HADHA HADHB HARS1 HASPIN HAX1 HBZ HCK HCLS1 HCRT HDAC1 HDAC2 HDAC3 HDAC7 HDAC8 HDAC9 HEATR1 HEATR3 HEATR6 HELLS HGF HIF1A HIGD1A HINFP HIPK1 HIPK2 HLA-DQA1 HLA-DQB1 HMGB2 HMGB3 HMGCS1 HNF4A HNRNPA0 HNRNPA1 HNRNPA3 HNRNPC HNRNPDL HNRNPF HNRNPH1 HNRNPK HNRNPL HNRNPM HNRNPU HNRNPUL1 HOXC10 HPRT1 HRAS HSDL2 HSP90AA1 HSP90AB1 HSP90B1 HSPA1B HSPA1L HSPA2 HSPA4 HSPA4L HSPA5 HSPA6 HSPA8 HSPA9 HSPB1 HSPBP1 HSPD1 HSPE1 HSPH1 HTRA2 HTT HUWE1 HYOU1 IARS1 IARS2 IBTK ICAM1 ICAM3 ID1 IDH3A IDH3B IDH3G IER3 IER3IP1 IFNA1 IFNA2 IFNA5 IFNA8 IFNAR1 IFNAR2 IFNB1 IFNGR1 IFT54 IGF1 IGF1R IGF2BP1 IGF2BP2 IGF2R IKBKB IKBKE IKBKG IL11 IL13 IL15 IL16 IL1A IL1B IL1R1 IL1RAP IL1RN IL2 IL2RA IL2RB IL2RG IL3 IL33R IL4 IL4R IL5 IL5RA IL6R IL6ST IL7 IL7R ILF2 ILK IMPDH2 INCENP ING2 INPP5D INS INSR INTS1 IPO11 IPO13 IPO4 IPO5 IPO7 IPO8 IPO9 IQGAP1 IQGAP2 IQGAP3 IRAK1 IRAK2 IRAK3 IRF3 IRF7 IRF9 IRS1 IRS4 ISYNA1 ITCH ITGA1 ITGA2 ITGA2B ITGA3 ITGA4 ITGA5 ITGA6 ITGAL ITGAV ITGB1 ITGB1BP1 ITGB2 ITGB3 ITGB4 ITGB5 ITGB7 ITGB8 ITK ITSN2 JAG2 JAK1 JAK2 JAK3 JMY JUP KANSL1 KARS1 KAT2B KAT5 KAT8 KATNA1 KBTBD7 KCNQ1 KCTD12 KDR KHDRBS1 KHK KHSRP KIAA0408 KIDINS220 KIF11 KIF14 KIF5B KLF6 KLHL22 KPNA1 KPNA2 KPNA3 KPNA4 KPNB1 KRAS KRT1 KRT10 KRT14 KRT16 KRT17 KRT18 KRT33B KRT5 KRT6A KRT8 KRT9 KRTAP4-12 KTN1 LAGE3 LAMA4 LAMA5 LAMB1 LAMB2 LAMC1 LAMC2 LAMC3 LAMTOR5 LARS1 LAS1L LAT LBR LCAT LCK LCP2 LDHB LDLR LGALS2 LGALS3BP LGALS7 LHPP LIF LIFR LIMA1 LLGL1 LMNA LNX1 LONP1 LRIF1 LRP1 LRP2 LRPPRC LRRC59 LSM10 LSM12 LTA LTA4H LTB LTBR LYN LYPLA1 LYZ LZTS2 MACF1 MAD2L1 MADD MAF1 MAGEA11 MAGEB18 MAGED2 MALT1 MANF MAP1B MAP1S MAP2K1 MAP2K4 MAP2K5 MAP2K7 MAP3K1 MAP3K14 MAP3K2 MAP3K3 MAP3K5 MAP3K6 MAP3K7 MAP3K8 MAP4K1 MAP4K2 MAPK1 MAPK11 MAPK3 MAPK8 MAPK8IP1 MAPKAP1 MAPRE1 MAPT MARCKS MARK2 MAT2A MATR3 MAX MBD4 MCC MCL1 MCM2 MCM3 MCM5 MCM6 MCM7 MCRS1 MDFI MDM2 MDM4 MDN1 MED1 MED25 MED28 MED31 MEDAG MEIS1 MEN1 MET METTL13 MIA MIA2 MIA3 MICOS13 MIF MIX23 MKLN1 MLEC MMP9 MMS19 MOAP1 MOB1A MOCOS MOGS MON2 MPRIP MPZL1 MRAS MRM3 MRPL12 MRPL13 MRPL14 MRPS14 MRPS22 MRPS34 MRTO4 MSH2 MSH3 MSH6 MSN MST1R MT-CO2 MT1A MTDH MTHFD1 MTHFD1L MTOR MTPN MYBBP1A MYBL1 MYC MYCBP MYCBPAP MYD88 MYDGF MYH10 MYH9 MYL12A MYL6 MYL6B MYL9 MYLK2 MYO18A MYO1A MYO1B MYO1C MYO1D MYO5A MYO5C MYO6 MYO9A MYO9B MYOZ1 MZT2B NAA10 NAA15 NAA50 NAP1L1 NAPA NARS1 NASP NAXE NCAPD3 NCAPG2 NCBP2 NCDN NCF1 NCK1 NCK2 NCLN NCOA1 NCOA2 NCOA3 NCOA4 NCOA6 NCOR1 NDUFA5 NDUFA8 NDUFS1 NDUFS2 NDUFS3 NDUFS6 NECAP2 NEDD4 NEDD8 NEK9 NFATC1 NFATC2 NFKB1 NFKB2 NFKBIA NFKBIB NFKBIE NFYA NFYB NGFR NHP2 NIF3L1 NLK NLRP1 NMI NOC2L NOD1 NOD2 NOL11 NOL9 NONO NOP2 NOP56 NOTCH1 NOTCH3 NPEPPS NPHP1 NPLOC4 NPM1 NQO1 NR3C1 NR4A1 NRG1 NRIP1 NRP1 NSFL1C NSMAF NT5DC2 NTAQ1 NTMT1 NTRK1 NUCB1 NUCB2 NUCLEOLIN NUDC NUDT10 NUDT11 NUDT18 NUDT21 NUDT5 NUP133 NUP153 NUP155 NUP188 NUP205 NUP93 OAT OBI1 OBSCN OGA OGFR OGT OPA1 OPTN OR10J1 ORM1 OSM OSTF1 OTUB1 OTUD7B P4HA1 P4HB PA2G4 PABPC1 PABPC4 PACSIN3 PAFAH1B2 PAICS PAK1 PAPOLA PARK7 PARP1 PAX5 PBK PCBP1 PCDHA4 PCED1A PCMT1 PCNA PDCD10 PDCD11 PDCD5 PDCD6 PDCD6IP PDE4B PDGFA PDGFRA PDGFRB PDHB PDIA4 PDIA6 PDPK1 PDRG1 PDS5A PDS5B PDXK PELI1 PELI2 PELI3 PELO PER2 PEX19 PFAS PFDN1 PFDN2 PFDN4 PFDN5 PFDN6 PFKL PFKP PFN2 PGAP1 PGD PGF PGRMC1 PGRMC2 PHB1 PHB2 PHF10 PHGDH PHPT1 PI4K2B PIAS1 PIAS2 PIAS4 PIDD1 PIH1D1 PIK3C2A PIK3C2B PIK3C3 PIK3CD PIK3R1 PIK3R2 PILRA PIN1 PITPNB PJA2 PKN2 PKP2 PLA2G4A PLAA PLAUR PLCG1 PLEC PLEKHA1 PLEKHA2 PLK1 PLOD1 PLOD3 PLP2 PLS3 PLSCR1 PLXNB1 PML PNO1 PNPT1 POLA2 POLD1 POLE POLR1A POLR2A POLR2B POLR2H POLRMT POM121 POU2AF1 POU3F2 POU3F3 PPIB PPL PPM1G PPP1CA PPP1CB PPP1CC PPP1R12A PPP1R9B PPP2CA PPP2CB PPP2R1A PPP2R1B PPP2R2A PPP2R5B PPP2R5C PPP2R5D PPP2R5E PPP4C PPP5C PPP6C PPP6R1 PPP6R2 PPP6R3 PPT1 PRAF2 PRDX1 PRDX2 PRDX5 PREP PRKACA PRKAR2A PRKCA PRKCD PRKCQ PRKCSH PRKCZ PRKD2 PRKDC PRLR PRMT1 PRPF19 PRPF6 PRPF8 PRPSAP1 PSAP PSEN1 PSMA1 PSMA2 PSMA3 PSMA4 PSMA5 PSMA6 PSMA7 PSMB1 PSMB2 PSMB3 PSMB4 PSMB5 PSMB6 PSMB9 PSMC1 PSMC2 PSMC3 PSMC4 PSMC5 PSMC6 PSMD1 PSMD11 PSMD12 PSMD13 PSMD14 PSMD2 PSMD3 PSMD4 PSMD6 PSMD7 PSMD8 PSME2 PSME3 PSME4 PSMF1 PSPH PSTPIP1 PTEN PTGES2 PTGES3 PTGS2 PTK2 PTK2B PTK6 PTN PTPN1 PTPN11 PTPN12 PTPN13 PTPN14 PTPN2 PTPN22 PTPN3 PTPN5 PTPN6 PTPN9 PTPRB PTPRC PTPRE PTPRF PTPRG PTPRJ PTPRK PTPRM PTPRN PTPRO PTPRS PTPRZ1 PTRH2 PXMP2 PXN PYCR2 PYGL PYGM QDPR QKI RAB10 RAB11A RAB14 RAB18 RAB21 RAB5A RAB5C RAB7A RABGAP1 RABGEF1 RAC1 RACK1 RAD50 RAD51 RADIL RAF1 RAI14 RALA RALBP1 RANBP1 RANBP2 RANBP3 RANBP9 RANGAP1 RAP1A RAP1B RARS1 RASA1 RASSF1 RASSF2 RBBP4 RBBP7 RBL1 RBM48 RBM8A RCC1 RCC2 RCHY1 RCN2 RDX REL RELA RELB RESF1 REXO2 RFC1 RFC2 RFC3 RFC5 RFLNB RGS12 RGS14 RHEBL1 RHOB RHOC RHPN2 RIBC2 RIDA RIF1 RIGI RIN1 RIPK1 RIPK2 RIPK3 RND3 RNF126 RNF130 RNF20 RNF40 RNGTT RNH1 ROBO3 ROCK2 RPA1 RPA3 RPAP3 RPL10 RPL10A RPL10L RPL11 RPL13 RPL14 RPL15 RPL18 RPL18A RPL22 RPL23 RPL23A RPL24 RPL27 RPL27A RPL3 RPL30 RPL31 RPL32 RPL35 RPL35A RPL36 RPL37A RPL38 RPL4 RPL5 RPL6 RPL7 RPL7A RPL8 RPLP0 RPLP2 RPN1 RPN2 RPP30 RPS10 RPS11 RPS12 RPS13 RPS14 RPS15A RPS16 RPS17 RPS18 RPS19 RPS20 RPS23 RPS24 RPS27 RPS27A RPS27L RPS29 RPS3 RPS3A RPS4X RPS5 RPS6 RPS6KA2 RPS6KA5 RPS6KB1 RPS8 RPS9 RRM1 RRM2B RRP12 RRP1B RSL1D1 RTN4 RUNX1T1 RUVBL1 RUVBL2 RYBP S100A11 S100A4 S100A7 S100A8 S100A9 S100P SACK1C SAE1 SAFB2 SALL2 SAR1A SBDS SCAMP1 SCGB1A1 SCIN SCO2 SCP2 SCRIB SDCCAG8 SDHA SDHB SEC11A SEC13 SEC16A SEC22B SEC23B SEC61A1 SEL1L SEMA4A SEPHS1 SERBP1 SERPINB3 SERPINE1 SERTAD3 SERTAD4 SET SETD5 SETD7 SETDB1 SETX SF3A1 SF3B1 SF3B3 SF3B6 SFN SFPQ SFXN1 SGK1 SGSM2 SGTA SH2D1A SH2D4A SH3BGRL SH3BGRL3 SH3BP5 SH3GL2 SH3GLB1 SH3KBP1 SH3PXD2A SH3PXD2B SH3RF1 SH3RF3 SHC1 SHKBP1 SHMT2 SHOC2 SIN3A SIRT6 SIVA1 SKI SKIC2 SKIC8 SKP1 SLAMF1 SLC16A1 SLC1A3 SLC1A5 SLC23A3 SLC25A1 SLC25A10 SLC25A11 SLC25A12 SLC25A13 SLC25A22 SLC25A3 SLC25A4 SLC25A5 SLC25A6 SLC2A4 SLC30A7 SLC39A7 SLC3A2 SLIRP SLIT2 SLK SMAD2 SMARCA4 SMARCA5 SMARCAD1 SMARCB1 SMARCC1 SMARCC2 SMC1A SMC2 SMC3 SMC4 SMG7 SMPDL3A SNCG SND1 SNIP1 SNRNP200 SNRPA1 SNRPB2 SNRPF SNU13 SNW1 SNX1 SNX3 SNX33 SNX9 SOCS1 SOCS3 SOD2 SORBS1 SORBS2 SORBS3 SORL1 SORT1 SOX30 SP1 SP100 SPAG9 SPATA2 SPATA2L SPCS2 SPECC1L SPEF2 SPG21 SPHK1 SPOP SPRR3 SPRY2 SPTA1 SPTAN1 SPTBN1 SPTLC1 SQOR SQSTM1 SRC SRCAP SRGAP1 SRM SRP14 SRPRB SSB SSR1 SSR4 ST13 STAG2 STAM2 STAP2 STAT1 STAT2 STAT3 STAT5A STAT5B STAU1 STIP1 STK16 STK25 STK3 STK4 STRAP STRN STRN3 STUB1 SUCLG1 SUGT1 SUMO1 SUMO2 SUN2 SURF2 SYK SYNCRIP SYVN1 TAB1 TAB2 TAB3 TAF12 TAF9 TAGLN2 TALDO1 TANK TARDBP TARS1 TARS3 TAX1BP1 TBCA TBCD TBK1 TBKBP1 TBP TBR1 TCEANC TCF12 TCF7L2 TCP1 TEC TEK TFAM TFAP2A TFG TFRC TGFA TGFB1 TGFBR1 TGFBR2 TGFBR3 TGM2 THAP7 THOP1 THRAP3 THRB TICAM2 TIE1 TIFA TIMM50 TIRAP TJP2 TJP3 TKT TLE1 TLN2 TLR2 TLR3 TLR4 TMED10 TMED9 TMEM109 TMEM147 TMEM33 TMOD3 TMPO TNF TNFAIP3 TNFRSF10A TNFRSF10B TNFRSF10C TNFRSF10D TNFRSF13B TNFRSF14 TNFRSF17 TNFRSF19 TNFRSF1A TNFRSF1B TNFRSF21 TNFRSF6B TNFRSF8 TNFSF10 TNFSF13 TNFSF13B TNFSF14 TNFSF8 TNIK TNIP1 TNIP2 TNK2 TNPO3 TNS2 TNS3 TOE1 TOMM34 TOP1 TOP2A TOPBP1 TOPORS TP53 TP53BP1 TP53BP2 TP63 TP73 TPD52 TPD52L2 TPM1 TPM3 TPR TPT1 TRADD TRAF1 TRAF2 TRAF3 TRAF3IP2 TRAF4 TRAF5 TRAF6 TRAF7 TRAFD1 TRAP1 TRIM21 TRIM28 TRIM29 TRIM31 TRIM38 TRIM41 TRIP10 TRIP13 TRMT112 TRMT1L TRPC4AP TRPT1 TRRAP TSC1 TSG101 TSN TSNAX TSR1 TTC27 TTLL12 TTR TUBA1A TUBA1C TUBA3C TUBA4A TUBA4B TUBA8 TUBB TUBB2A TUBB2B TUBB3 TUBB6 TUBB8 TUBG1 TUBGCP2 TUBGCP4 TUFM TWF1 TXLNA TXN TXNDC2 TYK2 U2SURP UACA UBA2 UBA52 UBC UBE2A UBE2D1 UBE2D2 UBE2D3 UBE2D4 UBE2E1 UBE2F UBE2I UBE2J1 UBE2K UBE2L3 UBE2M UBE2N UBE2V1 UBE2V2 UBE2W UBE2Z UBE3A UBE3C UBL4A UBQLN4 UBR1 UBR2 UBR4 UBR5 UBXN11 UBXN4 UBXN6 UBXN7 UCHL1 UEVLD UFD1 UGGT1 UMPS UNC119 UNC45A USO1 USP15 USP18 USP2 USP5 USP53 USP7 USP9X UTP14A UTP15 UTP20 UXT VARS1 VAV1 VAV3 VBP1 VCP VCPIP1 VDAC1 VDAC2 VDAC3 VEGFA VEGFC VEGFD VIM VIPR1 VMA21 VOPP1 VPS13D VPS25 VPS35 VRK1 VRK2 VTA1 VTN VWF WAS WASL WDR1 WDR26 WDR37 WDR5 WDR77 WIPF1 WNK3 WRN WWOX XIAP XPNPEP3 XPO1 XPO5 XPO7 XPOT XRCC4 XRCC5 XRCC6 XRN1 YAP1 YARS1 YBX1 YBX3 YES1 YJU2B YWHAB YWHAE YWHAG YWHAH YWHAQ YWHAZ YY1 ZAP70 ZBP1 ZBTB16 ZBTB17 ZBTB22 ZBTB25 ZBTB43 ZBTB6 ZC3H12A ZC3H15 ZC3H7A ZFAND6 ZHX1 ZIC2 ZMYND11 ZNF121 ZNF205 ZNF212 ZNF281 ZNF385A ZNF646 ZNF655 ZNF675 ZNG1B ZRANB1

Column: 1755-8794-4-59-S1.XLS-module1-Module_1
Caption: My-Inflamome seed set consisted of 4**1**  Additional file 1My-Inflamome network data  Click here for file
Genes (11): ADAMTS13 F8 GP1BA LRP1 PTPRF SKIL SMURF2 TRAF4 USP3 VWF ZNF512B

Column: 1755-8794-4-59-S1.XLS-module2-Module_2
Caption: My-Inflamome seed set consisted of 4**1**  Additional file 1My-Inflamome network data  Click here for file
Genes (19): AKAP5 BRAF CDC25A CDC25B EIF2S1 FHOD1 GIPC1 HNRNPC KRAS MAPK8 PATJ PRKCA RAC1 RAF1 RALBP1 RASSF2 RICTOR RPS6KA2 TRIM41

Column: 1755-8794-4-59-S1.XLS-module3-Module_3
Caption: My-Inflamome seed set consisted of 4**1**  Additional file 1My-Inflamome network data  Click here for file
Genes (50): ANXA5 AURKB BIRC5 CDCA8 CDK4 CEP43 CTTNBP2 CTTNBP2NL DOCK5 EEF2 HSPD1 INCENP MCM3 MOB4 PARK7 PDCD10 PKN2 PLEKHA1 PLEKHA2 PPP2CB PPP2R1B PPP2R2A PPP2R2B PPP2R2C PPP2R2D PPP2R5A PPP2R5D PPP2R5E PRDX1 PRDX2 PTPN13 RAB11A RAB18 RAB7A RALA SGO2 SIK2 SIKE1 STK24 STK25 STRIP1 STRN STRN3 STRN4 TNIP3 TRAF3IP3 USF2 USP53 XPO1 ZRANB1

Column: 1755-8794-4-59-S1.XLS-module4-Module_4
Caption: My-Inflamome seed set consisted of 4**1**  Additional file 1My-Inflamome network data  Click here for file
Genes (128): AKT2 AKT3 AMFR APAF1 ASCC2 ASPSCR1 ATXN10 ATXN3 AUP1 AVEN BIRC2 BIRC7 CARD8 CASP3 CASP6 CASP7 CASP9 CCDC59 CHD3 CHEK2 CHM CNIH4 CSNK2A1 CSNK2B CUL1 CUL2 CYCS DCD DEDD DERL1 DIABLO DPM1 DYNLL2 EIF2AK3 EIF3E EIF3I FAF1 FAF2 FANCC GCLM GDI2 GET4 HLA-B HPRT1 HSP90B1 HSPA1B HSPBP1 HTRA2 ILK JUP KBTBD7 KHK KLHL22 LHPP LTB MAGEA11 MAGED1 MAPK13 MCC MCRIP2 MICOS13 MRM3 NCLN NDRG1 NMT2 NOD1 NPLOC4 NSFL1C NTAQ1 NUCB1 NUCB2 OS9 P4HB PCED1A PER2 PFDN2 PIK3CD PJA2 PLAA PON2 PPM1B PRMT1 PSMA3 PSPH RALY RANBP3 SEC11A SEL1L SIRT3 SLC25A10 SLC25A22 SNIP1 SPCS2 SRPRB TARDBP TFE3 TNFRSF11A TNFRSF13B TNFRSF14 TNFRSF17 TNFRSF6B TNFSF13 TNFSF13B TNFSF14 TNPO2 TRAF5 UBE2J1 UBE2K UBE2W UBE4B UBR2 UBR4 UBXN1 UBXN10 UBXN4 UBXN6 UBXN7 UBXN8 UFD1 USP13 USP22 VCP VCPIP1 WDR26 WNK3 WRAP73 WRN XIAP

Column: 1755-8794-4-59-S1.XLS-module5-Module_5
Caption: My-Inflamome seed set consisted of 4**1**  Additional file 1My-Inflamome network data  Click here for file
Genes (419): AARS1 ACAT2 ACLY ACOT13 ACP1 ACTR2 ACTR3 ADSS2 AHCY AHCYL2 AIMP1 AIMP2 AK2 AKR1B1 ANXA2 AP1S1 APEX1 APRT ARPC2 ASNS ASXL2 ATP5PB ATP5PO BCAP31 BIRC3 BPNT1 BRI3BP BTF3 BUB3 CACYBP CALR CAMK2D CAPZB CARHSP1 CBR1 CCL20 CD40 CD40LG CD44 CD81 CD9 CEP192 CISD2 CKMT1A CLIC1 CNP CNPY2 COPS2 COTL1 COX4I1 CPSF6 CRYZ CS CSDE1 CSTF3 CTPS1 CYB5A CYB5B CYLD CYRIB DAD1 DARS1 DCPH1 DCTN2 DCXR DDT DLD DLST DNAJB12 DSTN DSTYK DUSP29 ECHS1 EEF1B2 EEF1D EIF1AX EIF2S3 EIF3A EIF3D EIF3F EIF3J EIF3K EIF3M EIF4E EIF4E2 EIF4G1 EIF4H EIF5 ELOC EMC3 ERLIN1 ERP29 ERP44 ESD ETF1 ETFA ETFB EZR FAAP24 FABP5 FH FHL1 FLNB FSCN1 GANAB GLO1 GLOD4 GLRX3 GMFB GMPS GNB2 GRWD1 GSPT1 GSTM3 GSTO1 GXYLT1 HADH HARS1 HMGB2 HMGB3 HMGCS1 HNRNPDL HSDL2 HSPA4L HSPE1 HYOU1 IER3IP1 IGF2BP1 IGF2R IKBKE IL1B IL1R1 IL1RAP IL1RN IL33R IMPDH2 IRAK1 IRAK2 IRAK3 IRAK4 ISYNA1 KARS1 KATNA1 KCNQ1 KHSRP KIF11 KIF5B KRR1 KTN1 LAGE3 LAPTM5 LRPPRC LRRC59 LSM12 LTA4H LY96 LYPLA1 MANF MAPRE1 MARCKS MAT2A MAVS MCM2 MCM6 MEDAG MIA2 MIF MIX23 MLEC MME MOB1A MRPL12 MRPL13 MRPL14 MRPS14 MRTO4 MSN MT-CO2 MTHFD1 MTPN MYCBP MYD88 MYDGF MZT2B NAA10 NAA15 NAA50 NAPA NARS1 NASP NAXE NCBP2 NCDN NEDD8 NHP2 NPEPPS NPM1 NTMT1 NUDC NUDT11 NUDT21 NUDT5 NUP155 OBI1 OGA OR10J1 OTUB1 PA2G4 PABPC1 PAFAH1B2 PAICS PAK1 PCBP1 PCMT1 PCNA PDCD5 PDCD6IP PDHB PDIA4 PDIA6 PDXK PELI1 PELI2 PELI3 PFAS PFDN1 PFKP PGD PGRMC1 PGRMC2 PHB2 PHPT1 PITPNB PLS3 PNO1 PNPT1 POLR2H PPIB PPM1G PPP4C PRDX5 PREP PRKCSH PRPF19 PRPF40A PRPF8 PRPSAP1 PSMA1 PSMA2 PSMA6 PSMB2 PSMB3 PSMB4 PSMB6 PSMC1 PSMC2 PSMC4 PSMC5 PSMC6 PSMD1 PSMD12 PSMD14 PSMD2 PSMD3 PSMD6 PSMD7 PSMD8 PSME2 PTGES3 PTRH2 PYGL RAB10 RAB14 RAB21 RAB5A RAB5C RANBP1 RANGAP1 RAP1A RBBP4 RBM8A RCC1 RCC2 RDX RESF1 REXO2 RFC5 RHOC RHPN2 RIDA RIGI RNF11 RNF126 ROCK2 RPA3 RPL18A RPL22 RPL23A RPL31 RPL32 RPL35A RPL36 RPS19 RPS9 RRM1 RTN4 S100A11 SAE1 SAR1A SBDS SCYL3 SDCCAG8 SDHA SDHB SEC22B SEC23B SEPHS1 SERBP1 SET SF3B1 SF3B6 SFXN1 SGK1 SGTA SHMT2 SIRT6 SLC16A1 SLC30A7 SLC39A7 SLIRP SLK SND1 SNRPB2 SNU13 SNX3 SOD2 SPATA2 SPATA2L SPHK1 SPOP SRM SSB SSR1 ST13 STAP2 STIP1 SYNCRIP TAB3 TAGLN2 TALDO1 TARS1 TARS3 TAX1BP1 TBCA TBKBP1 TBR1 TFAM TFRC THOP1 THRAP3 TICAM1 TICAM2 TIRAP TJP2 TLR4 TLR5 TMBIM6 TMED10 TMED9 TMEM109 TNFAIP3 TNFRSF10D TOMM34 TPD52 TPD52L2 TPM3 TPR TPT1 TRAF6 TRAFD1 TRIM28 TRMT112 TSN TSNAX TTLL12 TUFM TWF1 TXN UBA2 UBE2D1 UBE2D2 UBE2D3 UBE2D4 UBE2E1 UBE2K UBE2L3 UBE2M UBE2N UBE2V1 UBE2V2 UCHL1 UEVLD UGGT1 UQCC2 USP15 USP5 VAMP3 VARS1 VDAC1 VDAC2 VMA21 VPS35 VTA1 WASL WDR1 XPO5 YARS1 ZC3H15 ZNF675

Column: 1755-8794-4-59-S1.XLS-module6-Module_6; 1755-8794-4-59-S2.XLS-Module6-XRCC6
Caption: My-Inflamome seed set consisted of 4**1**  Additional file 1My-Inflamome network data  Click here for file
Genes (246): AASS ABCB7 ACACA ACOT8 ACTL6A AKAP8 ALDH18A1 ALDH1B1 AP2A1 AP2S1 AP3D1 ARCN1 ARF1 ARF4 ARHGEF2 ARL1 ARMC6 ASS1 ATP5F1C ATP5MF ATP6V1H AXIN1 BCR BTAF1 CASP4 CCN1 CDC6 CEPT1 CHD4 CHD5 CHTF18 CIP2A COPB2 COPE COPG1 COPG2 CPSF1 CTNNBIP1 DCTN1 DDX1 DDX20 DDX24 DDX52 DHX15 DHX37 DIAPH3 DIMT1 DNAAF5 DNAJA2 DNAJB6 DNM2 DYNC1H1 ECT2 EIF4A1 EIF4ENIF1 EP400 ERCC3 EXOC1 EXOC3 EXOC4 FANCD2 FANCI FASTKD2 FBL FBXW7 FBXW8 GCDH GNL3 GSN GTF3C2 GTF3C3 GTF3C4 H2BC13 HACD3 HACL2 HASPIN HDAC1 HDAC2 HEATR1 HEATR3 HELLS HIGD1A HNRNPA0 HNRNPF HNRNPK HUWE1 IARS2 IDH3A IDH3B IDH3G IGF2BP2 INTS1 IPO11 IPO13 IPO4 IPO9 IQGAP3 JAG1 KAT2A KPNA2 KPNA4 KPNB1 LAS1L LBR LMNA LONP1 LSM10 MAGED2 MAML1 MAPKAP1 MAX MCM7 MDN1 METTL13 MKLN1 MMS19 MOGS MRPS22 MRPS34 MSH2 MSH3 MSH6 MTHFD1L MXI1 MYC MYCBP2 MYCBPAP MYO5A MYO5C MYO9A MYO9B NCAPD3 NCAPG2 NDUFA5 NDUFA8 NDUFS1 NDUFS2 NDUFS3 NEK9 NOC2L NOL11 NOL9 NOP56 NOTCH1 NUP133 NUP153 NUP188 NUP205 NUP93 OAT OPA1 P4HA1 PDS5A PDS5B PELO PFDN5 PGAP1 PIAS2 PLK1 PLOD3 POLD1 POLE POLR1A POLR2A POLR2B PPP6C PPT1 PRPF6 PSMA4 PSMA5 PSMA7 PSMB1 PSMB5 PSMC3 PSMD4 PSME4 PTGES2 PTPN14 RANBP2 RBPJ RFC1 RFC2 RFC3 RFC4 RNGTT RNH1 RPN1 RPN2 RPP30 SHOC2 SKIC2 SKP2 SLC25A1 SLC25A11 SLC25A12 SLC25A13 SLIT2 SMARCA5 SMARCAD1 SMC1A SMC2 SMC3 SMC4 SNRNP200 SNRPA1 SNW1 SP1 SPTLC1 SQOR SRP14 STAG2 SUCLG1 SUPT3H TADA2A TAF12 TAF9 TMEM147 TMEM33 TMPO TNPO3 TOP1 TOP2A TRMT1L TRRAP TTC27 TUBA4A TUBG1 TUBGCP2 TUBGCP4 U2SURP UBE3C UFL1 UMPS UNC45A USP36 USP9X UTP15 VDAC3 WDR5 WDR77 XPO7 XRCC6 XRN1 YWHAQ ZNF121 ZNF281
